Paper: PMC5964322 (part 2 of 2)
Source: Rummagene, which extracts columns of genes from supplementary tables. Genes are given as human symbols even where the study used another organism, and not in the table's order.

Column: 41467_2018_3681_MOESM8_ESM.xlsx-Arpp21_bound_transcripts-Unnamed_1
Caption: a panel of conserved miRNAs in the 3′UTRs of ARPP21 target mRNAs (Supplementary Table **5**)  Supplementary Data 5(XLSX 87 kb)
Genes (1905): UBE2W DCTPP1 NUDCD3 SLC2A4RG SMG7 SRSF11 UCHL1 EAF1 ZDHHC9 SPEN GSR CD109 LGR5 CA8 PSMA4 ATP2C1 OBI1 MRFAP1 KATNAL1 VAMP3 SKIL CKAP2 AK2 USP31 TSPAN3 GRPEL2 YKT6 SCARB2 HOXB2 EEA1 ARF3 LRRC47 KLHL28 GAS1 RAB18 NUDT19 SLC39A14 DENND6A CD164 DCBLD2 EIF4G2 PSMB4 TAF9B GMCL1 ZNF273 TBC1D4 MDH2 KIF5B TSPYL1 SERTAD4 TBCEL MRTFA CPEB3 CLCC1 CHIC2 LUC7L2 ATAD1 PREPL RAB7A TMED9 APLP2 SYDE2 AHCYL1 NCBP2 RAB5C PTPN14 ERMP1 SOCS4 SPINT2 BNIP2 PCBD1 HDAC2 TOMM5 BMPR2 BRPF3 TXNRD1 DYNLL1 SGPL1 BRD3 OSTM1 SEC23A LSM14A MYL6 VPS4B SEC62 MCM4 SF3B5 SMC1A SESN2 ZC3H10 SLC25A30 TSPAN31 PDIA6 NUP155 NAA30 TLE3 PPP3R1 NEK4 NAP1L1 LAMP2 PVR PHF10 MED14 PLEKHA1 ARPP19 ACVR2B GRINA ATP6AP1 AKAP8 ALKBH5 GPR63 LIFR AHCY SCAMP2 DNAJB6 NXPE3 ZIC5 AIM2 UBA2 CALM1 SPECC1L FBXO30 PEG10 NCLN TNKS2 CKAP5 VPS25 CD59 SLC44A1 RCC1 MYO6 PFN1 STAT3 PPP2R2A STX16 QSER1 ARF4 SYNCRIP ILF3 ETFA SPC24 GTPBP4 MAPK14 NPTX1 NFIA MAD2L1 RNF152 WDR5 FAM117B MRPS2 TXLNA PAK4 ZNF577 ZBTB44 DMD KHDRBS1 COX15 PPP1CB SFT2D2 DCP2 CAMK2D SRRM2 RACK1 DAZAP2 ADI1 H1-10 SELENOI FGF5 BCL11B CHD1 PTBP1 DNAJA3 FMC1-LUC7L2 MBOAT2 TMPO RBFOX2 WNK1 GABARAPL2 PUS7L CTNNB1 MTMR1 RFX7 FAM8A1 CASD1 PCBP1 NUDT21 ABHD17C TMEM201 SLC35F5 TMEM109 OCLN CS RAB14 NETO2 XPO7 TM9SF4 AP2B1 SERP1 SMARCC1 TOMM20 SMARCA5 RETREG3 ADNP SLIT2 NEK6 NFATC2IP SLC1A5 NUCLEOLIN MBNL1 YWHAE KBTBD6 AKT2 SUGT1 FBN2 HOXA13 SNRPB MAP3K15 RYK SRPRB IPMK LBR HNRNPA3 APP VPS26A RRN3 TOMM22 PDCL TUBGCP3 REST CDC42 ABI2 MRPS35 B4GALT6 KLHL8 C6orf62 TFCP2L1 STAG2 CD2BP2 IPO7 RAB5B CSTB BCL7A ARF6 TNKS VCP IMPA1 ILRUN AFF4 FAM168B CCDC86 UGCG DDX6 AMFR ETS2 ACSL4 SEPTIN10 FRS2 SNAP23 HYCC1 RAB11A HM13 MED12L FBXO31 GNL3L LARP4 TENT4B ARL6IP6 STC2 RCN2 LARP1 FAM199X PPA2 PHB2 ALDH1B1 ACTR1A ORMDL3 MIDN GLOD4 PRKAA1 LEF1 PIN1 MCM9 KMT2D ITM2B LRPAP1 ID4 RBM27 CDK2AP1 ZIC2 CTSD NAT9 SERBP1 CDCA8 SPIN4 DDX17 CEP97 NID1 SEPTIN11 FURIN CD151 HNRNPR MRPL49 FHIP2A LMAN1 ZBTB41 TCF4 ERI1 HMGCR TRAM1 CHMP1B CSNK1E JPT1 MTR PPIF ELMOD2 JMJD4 GALNT4 SAMD8 HS2ST1 ZWINT CASK CHERP NR1D2 BAG4 CAMTA1 DLX2 KLHL21 SLC30A7 ATP1A1 STX2 RNF2 RAB8B ZXDB BRI3BP NRP1 GPD2 RFWD3 PFN2 POLDIP3 TPD52L2 ZC3H12C DLD ARHGDIA TSR2 HOOK3 U2AF2 LGALS3BP IFT70A CTDSP1 PBX1 TTC39B PDGFA PTCH1 POLE3 DESI2 KHSRP MCM3 FSTL1 ZFP91 PGRMC2 PPIL1 SMAD2 UBP1 ARMC6 PRKCSH CDC42SE2 PDS5A DPY19L2 C1orf198 BSG SPIN1 CUL4A MTMR4 PPP2CA DYRK1A TMEM106C ZNF264 SMIM13 MGAT4A C4orf46 THRAP3 LPCAT3 NCDN C2orf42 SMNDC1 GART IRF2BP2 CAPZA2 CRNKL1 ZNF649 DESI1 ATP2A2 NSF TSLIG3A LSM4 OSBP WDR77 ADIPOR2 TMEM167A ITPR3 PRP4K YWHAG PSAT1 NKIRAS2 COX8A POGLUT3 TGFBR3 STAU1 GPATCH2 ZNF146 FKBP5 SLC4A7 TRABD ELAC2 PSAP YAP1 EPB41L2 MACF1 SELENOF TSC22D2 MTPAP EXOC8 HMG20A ENY2 TRIM65 ATP2B1 G3BP2 JADE3 UTP15 ENPP1 ELOB BIRC5 KRAS CHTF8 ZNF85 DDX42 TMEM33 PUM1 SNRNP40 TMEM165 CBX3 VPS13C PITHD1 PRELID3B ZNF699 PPP2R1A ATP1B1 EIF1AD TMEM50B SLC12A2 AP1G1 RLIM PFDN1 HPRT1 FAM217B UBQLN1 GOLPH3 PRPF38B WDR43 RHBDD2 TXNDC5 GOLM1 RCC2 MORN1 FADS2 SKI ZNF652 HCFC1 MDFIC KICS2 BRWD1 MDN1 LETMD1 ZFAND3 CLPTM1 TRIR LATS1 DKC1 CCND2 RPL15 RPS16 ATL3 SH3GL1 MGST1 ATF2 ENAH PRDX3 ARF5 IFT54 ARIH1 MATR3 PBRM1 RAPGEF6 UFM1 CAPZA1 PPP4C MYDGF ZMAT3 CDK4 MAZ HNRNPC SND1 TMEM123 STK38L PTDSS1 GLO1 XRCC5 PTCH2 ARL6IP1 TMEM38B SLC7A5 ZFHX3 SPOPL ATP6AP2 ARHGAP19 NET1 UBXN4 TUBA1B TMEM209 UBE2G2 TULP4 XIAP IPO8 CLTC PPP6R3 CCSAP GATAD2A GATA6 SATB2 ANGEL2 ETV5 BLCAP EEF2 NDC1 NHLRC2 SURF4 ZNF677 RRP15 WAC VMA21 TGIF2-RAB5IF CSNK1D CPNE3 SUN1 PAK2 SUDS3 GABPA SLC7A1 BLOC1S6 UNG ELOA ACTG1 TMX1 PDXDC1 U2SURP GLB1 ZNF529 JPT2 UBN2 MYH9 ATXN7L3B ZNF148 BUB3 SPCS3 ARL5B USP46 FBXW11 GINS1 DAG1 WDR83OS KPNA6 MSMO1 KCTD5 ASB7 DCTN5 PSME3 UBE2E1 NUDT16L1 ATXN7 YRDC WDR26 PTP4A1 LNPEP YWHAB BAZ1B HIF1A TMEM263 SRFBP1 HSP90AA1 BARD1 SLC5A3 ST13 NUCKS1 CSK TMX3 C1QBP ZNF45 CBX5 UBE2L3 SRRM1 HNRNPU FNDC3A SGTA NDC80 MELK CAND1 PACRGL CDC34 WDR82 MFAP3 SSR3 TP53 DERL2 TMED2 LRIG2 KCTD12 H4C11 SRCAP CCNG2 WAPL AP1AR SREK1 MCM2 EIF3B LIN7C H2AZ2 SCML2 SMCHD1 CTDSPL2 TLE5 MIMS1 GNAS PABIR2 GDI2 PPIB UBN1 ARID1A CCT7 ATAD2B POGZ BSDC1 SIKE1 UBA6 AP3D1 GALNT1 TRUB1 TMEM50A NDUFAB1 DNAJB14 ZDHHC2 SSH2 N4BP2L2 TXNDC12 DMAC2 FAR1 IKZF5 MON2 SLC7A11 HNRNPF CALM2 TMPPE ZNF483 KLHL24 MED28 VAPA ARCN1 HNRNPAB HEATR1 RASEF RPRD1A ZBTB18 MAPK1 TMOD3 TMED4 OGFRL1 PHF23 NPTN SNX3 PTMS OCRL STYX MFGE8 PPP6C TSGA10 OSBPL10 ATP9A EIF6 CAMSAP2 AGO1 LCOR CREB1 SCML1 BEX3 MACIR RPF2 MKRN2 HNRNPK CHD4 G2E3 MED6 ANP32A DDX5 MKI67 HSPA4 CCDC50 MOB1B USP14 USP22 ARPC5 CNIH1 NUP62 TGIF2 PYGB CDIPT ARFRP1 RPL23 STOML2 GTF3C1 DNAJC10 ELOVL1 PTPRG POFUT1 TFAP4 SQSTM1 C21orf91 SLC30A1 VEZT CKAP4 PSMD12 FAM76B MPZL1 ZBTB33 METTL16 SUN2 SGPP1 RO60 SLC39A1 TMEM268 AMD1 GLS CHMP1A KDM6A PIM3 KANSL1L STT3A SLC19A2 RPL22 ZNF706 PAICS FUBP1 RMND5A ICMT LZIC POC1B-GALNT4 RPA2 NPLOC4 LPIN1 SAR1B SPC25 ARK2N CORO1C NAP1L4 STK35 CSDE1 NCKAP1 CBX6 PAFAH1B1 HES6 DSG2 C1orf122 GRAMD1A PANK3 ARPC4-TTLL3 RAE1 GFPT1 CDC25A NAA50 ETNK1 FGFR1OP2 EFNB2 ARHGAP5 RHOB ATG12 SDC4 UHMK1 PPP1CC ARRB2 PSMC4 SREK1IP1 PRC1 RPL30 ATXN2L PRDX1 HOXD13 HSBP1 CDKN2A EPHA7 IER3IP1 BBX AEBP2 H2BC12 RHOBTB3 PPM1F AAMP BTBD7 VMP1 ZSCAN18 LEPROTL1 RAB5IF OTUD1 CRK AZIN1 NUDCD2 RNF40 MARCHF6 DR1 DDI2 SGMS2 RAB8A LAMC1 ATP5MJ ZDHHC21 TOR1AIP1 HOXB9 SLFN11 TMEM170A NUP58 SHPRH EIF4G1 CAPRIN1 DARS2 RHOA TMEM192 HOXB7 DHCR24 ABCB10 STMN1 TMCO1 CALR MLEC TMEM41B CHLSN CYTH2 TYMS B4GALT1 INTS6 EDEM3 KLHDC3 USP37 INTU SMARCB1 CRKL RFX5 UBE2A SLC71A2 PCNA MED29 CREBBP ITGAV MMS22L VBP1 NFXL1 ATP11B HOMER2 ANXA5 MRPL28 H2AX RRP1B TMEM167B FBXO21 WWOX BAZ2A MAP3K7 TNPO1 NUDT3 ZNF451 RAP2A GCLM SRSF2 SUB1 FBXO3 SGO1 EVI5 YOD1 SEPTIN2 GLUL MDM2 PRKDC TMED7 DDOST NUP153 ZNF280C CLUH AEN ELK4 NOL9 PRDX6 CHCHD3 ZBTB6 SLC6A15 LRRC8B SDE2 CDC73 DDX21 TMEM161B SERINC3 SLC60A2 SAMD4B KLHL11 RBM3 ODF2 SLC35E1 MAPRE1 ERCC8 STX7 MAP4 ZNF227 KIF11 RANBP1 RNF187 BLMH HNRNPH1 MCL1 RAB10 ELAVL2 CASC3 MBTPS2 LDHB CYREN GAN CDK2 PUM2 CCDC122 PCBP2 UGDH HNRNPL ACTMAP ERH RBM15 SLC38A2 KDELR2 TRPC1 SNRNP27 MAP1B LMNB2 ZNF850 DUSP6 SLC30A6 MAP2K1 DYNLL2 NUP43 CDK1 UBE3C FBXO28 PRKAR1A SLC7A2 ARGLU1 RDX PLA2G12A KDM7A MPRIP FAM53C SH3GLB2 CPSF2 CDK6 HSP90B1 NOLC1 TBC1D24 HNRNPD GXYLT1 YWHAZ MYBBP1A SLC35D1 INO80E PRRC1 CASP2 CDC37 PCGF6 SLC39A9 COQ8A C5orf24 HOXA9 SLC39A10 SLAIN1 EDIL3 RNF114 MYC PRKAB2 PTPRS LAMP1 BNIP3L CUL5 TOP2A JUN NAPG CFL1 HELLS FAM169A DENR ZNF770 B3GNT5 PHF2 ZNF747 PM20D2 ELK1 ZNF664 SIGMAR1 SH3BGRL2 CPEB2 MSI2 NOTCH2 SLC25A36 PPP4R3A RAB1B AIRIM LCLAT1 LAPTM4A TTC5 JTB ANKRD52 HMGN4 ZNF711 YBX3 DUSP19 TWSG1 RPRD1B RBBP5 TMEM97 HNRNPA0 XRN2 CNBP XPO5 RIT1 NEO1 TFDP1 TAOK1 TMBIM6 HDAC4 RCHY1 RALY GID8 MORF4L1 CDC23 HACD3 PTGFRN VPS36 GPM6B TES PKN2 MRTO4 FAM241A ATP6V0B BCAT1 SESN3 YY1 HUS1 NFE2L1 EFNA5 ZC3H4 USP7 MRPL19 CDHR5 VIM UGT8 CERS2 KIF18B SLC25A10 HYOU1 PURB SNAP29 ADAR ARF1 FOXRED2 MIGA1 SEC61A1 NAPB NSD2 AXIN1 METAP2 UCHL5 CBFB RPL13 HNRNPA2B1 ELOVL5 TIA1 ATP11C RPN2 ARLN RSL1D1 PABPC4L CFL2 HDAC3 LITAF SP3 PTP4A2 OAZ2 QTRT2 LRRC59 MBNL2 TIMM13 POLR2E RBM14 PTPN11 WDTC1 DEGS1 DAZAP1 HMGB2 RCN1 SSR1 STARD3NL CCT3 REEP3 ASF1B VAV2 TRAFD1 MLF2 PTPN1 SREBF2 MTX3 GNG12 NFYC CSE1L CNN2 DCUN1D5 GINS3 OTUD6B RAB6A BTF3L4 ZNF283 TRPS1 HMGA1 NUBP2 MAPK8IP2 HDGFL3 DPY19L3 FZD3 BBS2 PSMD8 GPI CCNY OTULIN HIPK3 YARS1 YTHDF3 SUCO CD47 DOLPP1 MED13 CD81 FOXK1 ANP32E SMARCD2 CIRBP PPP2R1B ZFP36L2 SFXN1 ZFR CRIPT ZNF106 PRRG1 AAGAB MAT2B SCAI SPG21 PDS5B XTBD1 CALU CTTN MTA2 HMGA2 CHRAC1 UVSSA KIF2A ADISSP TTC33 QKI ALDH1A2 TSC22D3 NONO UBE2I SLC29A1 RFC3 SERINC1 PTTG1IP STK26 THUMPD1 DCTN4 ATP5F1B C6orf89 ZNF518B GNB1 PIAS2 RELL1 GNAQ AHSA1 ADD1 ZNF678 EDEM1 ATL2 SDCBP AGO3 GNA11 CERT1 BCOR SLC23A2 EI24 SLF2 TMA16 GATD1 AP3M2 BMP7 PAIP2 RRM1 ZNF460 CCNT1 ENSA TNRC6B OGA TRAP1 RTN4 ADSS2 CSNK2A2 SEC11A DCUN1D3 FAT1 EIF2S3 VGLL3 NFIB PEX19 PDCD6IP MTDH ATP6V1B2 FBXO25 CACNA2D1 ZNF726 SEH1L MAX SF1 TMED5 VHL MMGT1 PPP1R12A GPR107 YME1L1 BCL11A MMD AP1M1 UBE2G1 CKB TRMT10A UBE2D3 STT3B NFYA ZNF607 EN2 MPI SLC11A2 UBE2Z ADAMTS1 SMG1 ZNF805 PAPOLA MOB1A MARCKSL1 SLK NDFIP2 FOXP1 GTF3C4 CPNE8 ORC6 HMGN2 GTF2A1 SPPL3 GOLIM4 RAD23B CPSF7 CHEK1 C9orf78 RDH10 NF1 LMNB1 RNF138 BPNT2 PITPNA MAPRE2 BBS10 WDFY1 SYPL1 UBE2V2 ALDH18A1 NUP210 HDGF UBR7 PRRC2C SP1 UBE2K NAPA DDX56 DIABLO RRM2 GSE1 AGRN XPO4 NME3 SLC2A1 CNOT6L RNASEK RBMX CMTR1 APH1A PSMB2 CANX CALM3 PGAP1 LAPTM4B ABCC4 PSMC3IP RIF1 CSNK2A1 JAM3 SNX12 DCUN1D4 CCT2 COQ7 NT5DC3 SCAMP1 PCMTD2 ATP6V0A2 ZNF217 GNS PARD6B ZBTB21 PBDC1 PIGM PHF14 BCL10 TGOLN2 KDM5A TMEM248 MAPK1IP1L HBS1L CDK9 CLDN12 TUFM UBE2N UNC119B PLEKHA3 TRA2B CYRIB ZNF91 SMURF2 RAP2B ZNF100 ERO1B XPO1 TMEM129 HIBADH WRNIP1 ZNF780A SNAPIN CCDC117 ZNF703 SETD1B SMAD4 PSMA1 UBFD1 RAVER1 SEMA4D NEK7 UPF1 RAB2A PTPA BABAM1 CWF19L2 AGPAT3 TRIM33 HELZ POMK PEA15 CADM1 AKAP11 SYT9 LRRC58 HNRNPM NDRG1 SF3A1 CMTM6 EPB41 AMMECR1L LLGL1 KDELR1 TPT1 DHCR7 HP1BP3 XRN1 RORA AKIRIN2 FBXO5 SPRED1 CCDC47 SPAST PDCD4 GRB10 CMPK1 NAB1 WEE1 NBN ING4 ACOT9 CDC27 OGT DEK POC1B MED13L MARVELD2 LPCAT1 PDXK UTP11 YIPF6 ELOVL7 CDC5L CACUL1 ZNF543 EZR TMEM65 BRWD3 PYGO2 SPAG9 EIF4EBP1 KPNA5 CDH2 TNPO2 GIGYF2 JUND ABHD2 SLC35G1 DCAF8 DCTD ALYREF MZT1 PRNP TTLL12 GATAD2B B2M SNX17 CLCN7 GPX4 ARL1 MED21 AP1S2 PPM1B STIP1 FSBP TBL1XR1 GPR180 ERO1A RBBP4 HRK PARP1 SETD7 ACTB LMO4 IP6K1 PPP4R2 NDFIP1 WDR44 ACTR2 KCNJ3 NAA15 SHMT2 PTBP3 ANKUB1 SACS PPM1A MAGT1 PPP1R15B E2F7 MANEAL C5orf15 CEBPG UBAC2 C1orf35 COL19A1 SRSF1 LPCAT2 MYEF2 CMTM4 ATP6V1G1 CDK17 EIF5A IGF2BP1 MAP3K1 PNISR IDH3A CPEB4 MRPS16 ZC3H11A EXOC5 DHX33 SELENON PRKACB PA2G4 PLS3 PMAIP1 BCAT2 PRKAA2 GMFB ARRDC4 JAGN1 RTN3 SETD5 CNOT6 PABPC1 RB1 HOXA10 FAM91A1 SCD CGGBP1 AP3M1 DGKH KLHL15 HIPK1 CEP85 TFRC GOPC CHRNA7 GLCE EIF1AX KPNA4 CEP44 CENPV LIMD1 ECHS1 CPSF4 AGFG1 GATD3 ATP13A3 TMTC3 ZNF24 RUNX1 BET1 ZNRF2 CLIC4 USP33 KIF3A XPR1 ADIPOR1 ZNF681 TMEM245 MIER1 CNOT7 IPO5 PAN3 SCYL2 H4C8 SLC26A3 KPNA1 GOT2 RPS6KA5 CCND1 HELB DPY19L4 TFAM PRKACA COLGALT1 H3-3B ZMYND19 EIF4EBP2 EMC1 POU2F1 PRKAB1 SKP1 SRPK1 UBE2B MOAP1 PDIA4 E2F3 G3BP1 ZNF551 MPZL3 MIER3 COPS2 ZNF609 DTYMK EXOSC6 STK24 CSNK1A1 PTGES3 PHTF2 GSPT1 FKBP4 OAZ1 RNF38 PAFAH1B2 CELF1 NEK9 PRPS2 GK5 CPSF6 PEDS1 TMEM182 RC3H2 GRPEL1 SAR1A RBM28 CELF2 ACSL3 TIMM17B ERBIN B4GALT5 OSBPL8 MEAF6 RAN PHIP MBTD1 PDLIM5 MTF2 ZKSCAN8 FRRS1 GOLGA7 IREB2 PPP1R3B ZNF292 ZBTB34 ACTN4 CDC50A DOCK4 GPAM CPD ZNF326 COPS7A SLC38A1 ZNF644 PDRG1 CREG1 CTSB FBXL17 PAWR NRAS BRD4 GRWD1 FUBP3 MCFD2 MRPL34 FAM135A MRPL12 ZMPSTE24 TMED10 SRSF6 GUCD1 LMBR1 GPBP1L1 NR3C1 CHSY1 CAPZB CIAO2A PPIA TRIP12 RAD54B TMEM170B ZNF281 WDR36 ZNF736 RBM12B CPNE1 DCK PUM3 FEM1B EIF4A1 TJP1 ZNF516 MACROH2A1 RAB21 TM9SF3 MRPS27 ENO1 POLR3K NUFIP2 SAE1 CEPT1 HOMER1 PPP1R14C GTF2H3 STARD4 TMED7-TICAM2 SHOC2 CCNF SAMTOR PPIG RAB11FIP1 POLR2M STARD7 POLR2C SBNO1 CREB3L2 PPIL4 UBE2M AVL9 FMR1 VPS37A TMUB2 MTAP APPBP2 SENP1 ELAVL1 MAK16 NFYB TSNAX DCUN1D1 ZNF462 PELO ZNF800 CYB5B TMEM9 SUZ12 TMEM181 DPYSL2 ZBTB10 ERCC6 SMARCE1 COPZ1 DDX3X SLC25A24 CD276 YIPF5 TRIM35 CDCA4 IMPACT GSK3B SOX4 LEMD3 PSMD11 CAPNS1 PGRMC1 SYNGR2 NARS1 ADAM10 COL25A1 NME4 CD46 MRPS10 PAPOLG RANGAP1 LPGAT1 ATXN1 DPY19L1 CTPS1 SPTLC2 DNMBP ID3 ZNF519 SKA2 ATXN3 GET4 RNF41 TP53RK EML4 VDAC3 CIP2A MAP2K3 AFDN AASDHPPT ZNF507 RIMKLB TMEM164 KPNB1 MTPN DMKN UBA52 TMEM106B DDIT4 DBNL ZNF772 TP53INP1 EIF5 RUSF1 DPAGT1 GOLGA3 TMEM59 GDAP2 NPEPPS KIF23 MKLN1 PTPDC1 MAP3K2 DICER1 CKS2 TGFBR1 FOXJ3 LONRF2 DYNC1LI2 GYS1 RNF122 M6PR TMEM64 PRMT6 CHTOP TNFRSF10B ASPH PHF6 DIAPH1 FSD1L SMARCD1 TRAPPC2 RALGPS2 TAGLN2 IRAK1 GOLT1B RASSF3 RAP2C LTAP1 ACBD3 SZRD1 DHX15 TLE1 CFAP97 SLC25A11 RBM12 ANKRD10 GRB2 WARS1 FBL GANAB PDZD8 ARPC4 PRPS1 IER2 KDM3B ITM2C PGAM5 PEX5 TM9SF2 TOMM6 ZDBF2 SLC16A1 RCOR1 CDV3 BTG1 MBD3 NFAT5 POLR2D CNNM3 RBPJ RC3H1 ESCO2 MED10 MTHFD2 GCFC2 ZNF714 IGF2R CNOT9 TOR1AIP2 PTBP2 SFPQ AMMECR1 HNRNPUL1 TRA2A NEMP1 MRPS12 FOXC1 HDIP1 ACLY STRAP EBF3 USP9X SAYSD1 TM2D3 UCK1 SMAD5 CLN6 LMBRD2 FZD6 SEC24A CPOX ATP6V0C P4HB PTPN9 WDR48 EIF3E SOAT1 SSR2 INSIG1 TK1 PELI2 CREBZF ACADM ZNF550 MRPL42 WWTR1 UBE2E2 LRP12 RNPS1 ZNHIT6 PLOD1 FAF2 MTCH1 ESYT1 C3orf52 ABCE1 LSM5 PCNX1 SUPT16H FLVCR1 ZC3H13 RBM7
